Paper: PMC11324732
Source: Rummagene, which extracts columns of genes from supplementary tables. Genes are given as human symbols even where the study used another organism, and not in the table's order.

Column: 41598_2024_65558_MOESM2_ESM.pdf-0-C9
Genes (7): C6 C12orf57 C4A C2 C3 C5 C7

Column: 41598_2024_65558_MOESM2_ESM.pdf-0-C12
Genes (7): C6 C5 C12orf57 C2 C3 C9 C4A
